Paper: PMC6330312
Gene lists read by software from the paper's tables and supplementary files (Rummagene). Names were converted to human gene symbols, whatever the organism studied; row order is not kept.

Column: Data_Sheet_1.doc-3-SUCRA; Data_Sheet_1.doc-4-or; Data_Sheet_1.doc-5-or; Data_Sheet_1.doc-6-or; Data_Sheet_1.doc-7-or; and 4 more
Caption: for Reporting of Systematic Reviews Incorporating Network Meta-analyses of Health Care Interventions (Supplementary Table **S1**)  Click here for additional data file
Genes (5): USP9X TNFRSF9 ADA2 AGFG1 RAN
